Gene lists read by software from the paper's tables and supplementary files (Rummagene). Names were converted to human gene symbols, whatever the organism studied; row order is not kept.

Genes (1034): AAMDC, AARSD1, ABL1, ABO, ACAA1, ACADSB, ACAN, ACE, ACHE, ACOT13, ACOX1, ACP6, ACRBP, ACTA2, ACVRL1, ACY1, ACYP1, ADA, ADAM15, ADAM23, ADAMTS13, ADAMTS16, ADAMTS4, ADAMTS8, ADAMTSL2, ADAMTSL4, ADD1, ADGRB3, ADGRE1, ADH1B, ADM, AFAP1, AFM, AGR2, AGRN, AGRP, AHNAK, AHSG, AKAP12, AKR1B1, AKT3, ALDH1A1, ALDH3A1, ALDH5A1, AMN, AMOTL2, AMY2A, AMY2B, ANGPT2, ANGPTL1, ANGPTL3, ANGPTL4, ANGPTL7, ANKMY2, ANKRD54, ANPEP, ANXA11, ANXA2, ANXA3, ANXA4, ANXA5, AOC1, AP3B1, APBB1IP, APCS, APEX1, APOA1, APOA2, APOA4, APOBR, APOC1, APOE, APOF, APOH, APOL1, APP, ARG1, ARHGAP25, ARHGEF10, ARSA, ARSB, ART3, ART5, ASGR1, ASGR2, ASPN, ASPSCR1, ATOX1, ATP5IF1, ATRAID, ATXN2L, ATXN3, AXIN1, AXL, AZU1, B3GNT7, B4GALT1, BACC1, BAMBI, BCAM, BCAT1, BCL2, BCR, BGLAP, BID, BLMH, BLNK, BLVRB, BMP10, BMP6, BNIP3L, BOLA1, BPIFA2, BPIFB2, BRSK2, BTC, BTD, C19orf12, C1QTNF1, C1QTNF5, C1RL, C1S, C1orf116, C3, C7, C9, CA1, CA11, CA14, CA3, CA4, CA6, CACYBP, CALB2, CALCOCO1, CALCOCO2, CANT1, CAPG, CAPS, CASP1, CASP10, CASP7, CASP8, CASP9, CAT, CBS, CCDC134, CCL11, CCL13, CCL23, CCL24, CCL26, CCL4, CCN1, CCN2, CCN5, CCS, CD101, CD14, CD164, CD164L2, CD200, CD209, CD226, CD274, CD276, CD28, CD2AP, CD300LF, CD300LG, CD302, CD34, CD36, CD38, CD40, CD46, CD48, CD58, CD6, CD7, CD72, CDA, CDC27, CDH1, CDH15, CDH17, CDH6, CDHR1, CDKN1A, CEACAM1, CEACAM16, CEACAM19, CEACAM21, CEACAM5, CELA3A, CELSR2, CEMIP2, CENPF, CEP112, CEP170, CEP85, CFH, CFHR5, CGA, CGREF1, CHAC2, CHCHD10, CHI3L1, CHL1, CHMP1A, CIAPIN1, CILP, CKAP4, CLEC10A, CLEC14A, CLEC1A, CLEC4G, CLEC4M, CLEC5A, CLEC7A, CLIP2, CLPS, CNPY4, CNTN1, CNTN2, CNTN3, CNTN4, CNTNAP4, COCH, COL15A1, COL24A1, COL2A1, COL4A1, COL5A1, COL6A3, COMT, CPA1, CPA4, CPB2, CPE, CPOX, CPQ, CPVL, CPXM2, CR1, CRACR2A, CRELD1, CRHBP, CRIM1, CRIP2, CRISP3, CRNN, CRYBB1, CRYZL1, CSF1, CSF1R, CSF2, CSF3, CSF3R, CSPG4, CST3, CST6, CTBS, CTF1, CTRB1, CTRL, CTSF, CTSL, CTSO, CTSS, CTSZ, CWC15, CX3CL1, CXCL10, CXCL11, CXCL12, CXCL14, CXCL17, CXCL5, CXCL9, DAG1, DARS1, DBH, DBI, DBN1, DCBLD2, DCC, DCTPP1, DCXR, DDAH1, DDC, DDHD2, DDT, DKK1, DLK1, DLL1, DNAJA4, DNAJB1, DNAJB14, DNAJC21, DNMBP, DNPEP, DOC2B, DOK2, DPEP1, DPEP2, DPP4, DPP7, DPT, DSC2, DSG2, DSG4, DTNB, DTX3, DUSP13B, DUSP29, DYNLT1, EBAG9, ECI2, ECM1, EDDM3B, EDN1, EFEMP1, EFHD1, EFNA1, EFNA4, EGF, EIF2AK2, EIF4G3, EIF5, ELN, ELOA, ENAH, ENDOU, ENG, ENO3, ENPP2, ENPP6, ENPP7, ENTPD6, EPHA1, EPHA2, EPHB4, EPHB6, EPS8L2, ERBB2, ERBB4, ERC2, ERI1, ERN1, ERP44, ESAM, EVI5, EXTL1, F10, F11, F11R, F12, F13B, F2, F2R, F3, F7, FABP2, FABP3, FABP5, FABP9, FADD, FAM20A, FAM3C, FAS, FASLG, FBP1, FCER2, FCGR2A, FCGR2B, FCGR3B, FCN1, FCRL5, FDX1, FES, FGA, FGF21, FGF23, FGF5, FGFBP1, FGFBP2, FGFBP3, FGL1, FGR, FKBP1B, FKBP4, FKBP5, FKBP7, FLRT2, FLT3LG, FLT4, FN1, FOLH1, FOLR3, FST, FSTL1, FUCA1, FURIN, FUT8, FXN, FXYD5, GAL, GALNT10, GALNT2, GAS2, GAS6, GATD3, GDF15, GFRA2, GFRA3, GFRAL, GGT1, GGT5, GHR, GIMAP7, GIP, GIPC2, GIT1, GLB1, GLO1, GLT8D2, GM2A, GMPR, GMPR2, GNAS, GNLY, GNPDA2, GOLGA3, GOLM2, GOT1, GP1BA, GP5, GP6, GPA33, GPHA2, GPIHBP1, GRAP2, GRIK2, GRK5, GRN, GRPEL1, GSTA1, GSTA3, GSTM4, GSTP1, GSTT2B, GUCA2A, GUSB, GZMH, HADH, HAGH, HBQ1, HCLS1, HDDC2, HDGFL2, HEBP1, HEG1, HEXIM1, HGFAC, HIP1, HIP1R, HMBS, HMCN2, HMOX2, HNMT, HPGDS, HPSE, HRG, HS1BP3, HS3ST3B1, HS6ST1, HSBP1, HSDL2, HSPA2, HSPB1, HYAL1, HYOU1, ICAM1, ICAM2, ICAM3, ICAM4, ICAM5, ICOSLG, IDO1, IFI30, IFIT3, IFNGR2, IFNL1, IGF1R, IGFBP1, IGFBP3, IGFBP6, IGFBP7, IGFBPL1, IGSF8, IGSF9, IL10RA, IL10RB, IL12B, IL17C, IL17F, IL17RA, IL18BP, IL18R1, IL19, IL1R1, IL1RAP, IL1RN, IL20RB, IL31RA, IL32, IL34, IL36A, IL36G, IL36R, IL4R, IL6R, IL7R, IMMT, ING1, INHBB, INHBC, INPP1, IQGAP2, ITGA5, ITGA6, ITGAL, ITGAM, ITGAV, ITGB2, ITGB5, ITGBL1, ITIH1, ITIH3, ITIH4, ITIH5, JAM2, KEL, KHK, KIRREL2, KIT, KLB, KLK1, KLK12, KLK13, KLK14, KLKB1, KLRD1, LACTB2, LAG3, LAIR2, LAMP1, LAT, LATS1, LAYN, LDLRAP1, LECT2, LGALS3, LGALS4, LGALS8, LGALS9, LHB, LILRA5, LILRA6, LILRB5, LMNB1, LMOD1, LONP1, LPA, LPCAT2, LPL, LPO, LRCH4, LRG1, LRIG1, LRP11, LRRC25, LRRC38, LRRFIP1, LRTM2, LSP1, LTA4H, LTBP3, LY6D, LY75, LY9, LYVE1, MAMDC4, MANF, MAP4K5, MAPK13, MAPK9, MASP1, MATN3, MAVS, MAX, MDGA1, MDH1, MDK, MEGF10, MEGF11, MEGF9, MEP1B, MERTK, MET, MGLL, MIF, MILR1, MINK1, MMP1, MMP12, MMP13, MMP3, MMUT, MPHOSPH8, MPI, MPO, MSLN, MSR1, MSRA, MST1, MTIF3, MTUS1, MUC13, MVK, MYDGF, MYO9B, NAA80, NADK, NAGA, NAGK, NAGPA, NBL1, NCAM1, NCAM2, NCAN, NCF2, NCR1, NCR3LG1, NECTIN4, NELL1, NEO1, NEXN, NFATC1, NFE2, NFKB1, NFU1, NHERF2, NIT2, NME3, NMI, NMNAT1, NOMO1, NOTCH2, NOTCH3, NPC2, NPHS1, NPL, NPPB, NPTX2, NPTXR, NPY, NRCAM, NRP1, NRP2, NSFL1C, NT5C, NT5C3A, NUDT2, NUDT5, NUMB, OBP2B, OGA, OGN, OMD, OMP, OPLAH, ORM1, OSMR, OSTN, OTOA, P4HB, PACS2, PAFAH2, PAG1, PAM, PAMR1, PARD3, PARK7, PARP1, PBLD, PBXIP1, PCBP2, PCDH1, PCDH7, PCDH9, PCSK7, PCSK9, PDCD1, PDCD1LG2, PDCD6, PDE5A, PDGFRA, PDGFRB, PDIA3, PDIA4, PDLIM7, PEAR1, PEBP1, PECR, PENK, PEPD, PER3, PFKFB2, PGD, PGF, PGLYRP4, PHACTR2, PI16, PIBF1, PIK3IP1, PILRA, PILRB, PINLYP, PKD1, PKD2, PKLR, PKN3, PLA2G10, PLA2G15, PLA2G1B, PLAT, PLAU, PLCB2, PLEKHO1, PLG, PLTP, PLXDC2, PLXNB2, PMM2, PMVK, PODXL2, POMC, PON1, PON2, PPCDC, PPM1F, PPP1R14A, PPP2R5A, PRAP1, PRCP, PRDX1, PRDX3, PRDX5, PRDX6, PRG2, PRG3, PRKAB1, PRKD2, PRKG1, PRND, PROC, PROCR, PROK1, PROS1, PRRT3, PRSS22, PRSS27, PRSS53, PRSS8, PRTG, PSAPL1, PSMD9, PSRC1, PSTPIP2, PTK7, PTN, PTPRF, PTPRH, PTPRR, PTPRZ1, PTS, PVALB, PVR, PXDNL, PXN, PYDC1, PYY, QPCT, RAB11FIP3, RAB2B, RAB44, RABEP1, RABEPK, RABGAP1L, RALB, RALY, RARRES2, RBPMS2, REEP4, REG1A, REG1B, REG3A, REG3G, REG4, RET, RGMA, RGMB, RHOC, RILPL2, RNASE4, RNASEH2A, RNF43, ROBO2, ROBO4, RPA2, RPE, RSPO3, S100A14, S100A16, S100A4, SAMD9L, SAXO6, SCAMP3, SCARA5, SCARB2, SCARF2, SCP2, SCPEP1, SCRN1, SDC1, SDCCAG8, SDHB, SDK2, SEC31A, SEL1L, SELE, SELL, SELP, SELPLG, SEMA3F, SERPINA1, SERPINA11, SERPINA3, SERPINA6, SERPINA9, SERPINB6, SERPINB8, SERPINC1, SERPINE1, SERPINE2, SERPINF1, SERPINF2, SERPINI1, SETMAR, SEZ6, SEZ6L2, SF3B4, SFRP4, SH2B3, SH3GLB2, SHBG, SHISA5, SHMT1, SIGLEC1, SIGLEC8, SIGLEC9, SIL1, SIRPA, SIRT2, SKAP1, SLAMF6, SLC16A1, SLC39A5, SLITRK1, SLITRK6, SLMAP, SLURP1, SMAD3, SMOC2, SMPD1, SMPD3, SMPDL3A, SNED1, SNX15, SNX2, SNX9, SOD1, SOD3, SORT1, SOST, SPAG1, SPARCL1, SPINK4, SPINK8, SPINT2, SPOCK1, SPON1, SPP1, SPRED2, SPTLC1, SSC4D, SSC5D, ST13, ST3GAL1, STAB2, STC1, STX4, STX7, STX8, SUGP1, SULT1A1, SULT2A1, SUMF1, SUMF2, SUSD1, SUSD2, SUSD4, SV2A, SWAP70, TACC3, TARBP2, TBC1D17, TBCA, TBCB, TCL1A, TCN2, TEF, TF, TFF1, TFF2, TFPI, TGFB1, TGFB2, TGFBR3, TGM2, THBS2, THOP1, TIE1, TIGAR, TIMD4, TIMM10, TIMP2, TIMP3, TIMP4, TJAP1, TK1, TLR1, TLR4, TMED8, TMEM106A, TMPRSS5, TNC, TNFRSF11B, TNFRSF12A, TNFRSF13B, TNFRSF13C, TNFRSF17, TNFRSF6B, TNFRSF9, TNFSF12, TNFSF13, TNFSF13B, TNFSF8, TNN, TNR, TOP2B, TOR1AIP1, TP53, TPMT, TPP1, TPPP3, TPSAB1, TRDMT1, TREH, TRIM25, TRIM5, TRIM58, TSPAN15, TSPAN8, TST, TWF2, TXN, TXNDC15, TXNDC9, TYMP, TYRO3, TYRP1, UBAC1, UBE2L6, UNC5D, UPB1, UROD, UROS, USP28, USP8, VAMP5, VAMP8, VASN, VAT1, VCAM1, VCAN, VCPKMT, VMO1, VPS4B, VSIG10, VSIG2, VSIR, VSNL1, VSTM2L, VTCN1, VTI1A, VWF, WARS1, WASHC3, WFDC1, WFDC12, WNT9A, WWP2, YAP1, YES1, YJU2, YOD1, ZBP1, ZBTB16, ZBTB17, ZP3, ZPR1
Column: 41467_2025_63707_MOESM20_ESM.xlsx-Supplementary_Data_18-Unnamed_4; 41467_2025_63707_MOESM38_ESM.xlsx-Figure_6a-Unnamed_1

Genes (18): ACTRT3, APOB, ARFRP1, COL17A1, LRRC31, LRRC34, LRRIQ4, MYL2, MYNN, PARP1, PITX2, RTEL1, SH3PXD2A, SLK, STMN3, STN1, TNFRSF6B, ZGPAT
Column: 41467_2025_63707_MOESM30_ESM.xlsx-Supplementary_Data_28-Unnamed_1; 41467_2025_63707_MOESM30_ESM.xlsx-Supplementary_Data_28-Unnamed_2

Genes (19): ACTRT3, APOB, ARFRP1, COL17A1, FNDC3A, LRRC31, LRRC34, LRRIQ4, MYL2, MYNN, PARP1, PITX2, RTEL1, SH3PXD2A, SLK, STMN3, STN1, TNFRSF6B, ZGPAT
Column: 41467_2025_63707_MOESM30_ESM.xlsx-Supplementary_Data_28-Unnamed_9

Genes (254): ABT1, ACACB, ACAD10, ACAT1, ACTRT3, ADAMTS7, ADORA1, AIDA, ALDH2, AP5B1, APOA5, APOB, APOC1, APOE, ARFRP1, ARHGAP20, AS3MT, ATM, ATP2B1, ATXN2, B9D2, BAK1, BCAR1, BCAS3, BCKDHA, BET1L, BORCS7, BRAP, BROX, BTN1A1, BTN2A1, BTN2A2, BTN3A1, BTN3A2, BTN3A3, BUD13, C11orf65, CARMIL1, CAV1, CAV2, CCDC63, CDKN2A, CDKN2B, CEP68, CFAP161, CFDP1, CHMP4A, CHRNB4, CHST6, CIMAP1A, CNNM2, COL17A1, COL4A1, COL4A2, CTSH, CUL5, CUX2, CYP17A1, CYP46A1, CYSTM1, DTX1, EDNRA, EHBP1L1, ERP29, EXOSC5, EXPH5, FAM177B, FAM194C, FAM222A, FAM89B, FDX1, FES, FGD5, FGD6, FLT1, FOXN4, FURIN, GGCX, GMPR2, GPR37, GPX5, GPX6, GUCY1A1, GUCY1B1, H1-1, H1-2, H1-3, H1-4, H1-5, H1-6, H2AC1, H2AC11, H2AC13, H2AC6, H2AC7, H2BC1, H2BC11, H2BC12, H2BC13, H2BC15, H2BC4, H2BC5, H3C12, H3C4, H4C3, H4C8, HAND2, HBEGF, HDAC9, HECTD4, HFE, HHIPL1, HHIPL2, HS1BP3, IGFBP7, IL6R, INA, IPO4, IRF9, ITPR3, KAT5, KCND3, KCNK7, KCTD10, LDLR, LEMD2, LIPA, LPA, LRRC31, LRRC34, LRRIQ4, MAN2A2, MAP3K11, MAPKAPK5, MAT2A, MDP1, MIA3, MLN, MMAB, MORF4L1, MVK, MYL2, MYNN, MYO1H, MYOG, NAA25, NAF1, NDUFA12, NEBL, NECTIN2, NEDD8, NEURL1, NKAPL, NOA1, NPAT, NR2C1, NT5C2, OAS1, OAS2, OAS3, OR2B2, OR2B6, OR2J2, PARP1, PCGF6, PCNX3, PDGFD, PFDN1, PGBD1, PHACTR1, PHETA1, PID1, PITX2, POGLUT3, POLR2B, POM121L2, POT1, PPFIA4, PPM1D, PRRX1, PRSS16, PSMD13, PSME2, PTPN11, RAB1A, RABGGTA, RASGRF1, REST, RIC8A, RNASEH2C, RNF181, RNF31, RPH3A, RPL6, RTEL1, SCAND3, SCGB1C1, SCGN, SH2B3, SH3PXD2A, SIPA1, SIRT3, SLC17A1, SLC17A2, SLC17A3, SLC17A4, SLC1A4, SLK, SMUG1, SPC24, STMN3, STN1, TAF1A, TBX5, TCF21, TERT, TGFB1, TGM1, TINF2, TM9SF1, TMEM116, TMEM150A, TMEM170A, TMEM91, TNFRSF6B, TOMM40, TRAFD1, TRIM27, TRIM38, TRPV4, TSSK4, TWIST1, UBE3B, VAMP5, VAMP8, VEZT, WBP1L, YBX3, ZFHX3, ZGPAT, ZKSCAN3, ZKSCAN4, ZKSCAN8, ZNF165, ZNF184, ZNF322, ZNF391, ZNRD2, ZPR1, ZSCAN12, ZSCAN16, ZSCAN23, ZSCAN31, ZSCAN9
Column: 41467_2025_63707_MOESM31_ESM.xlsx-Supplementary_Data_29-Unnamed_1

Genes (255): ABT1, ACACB, ACAD10, ACAT1, ACTRT3, ADAMTS7, ADORA1, AIDA, ALDH2, AP5B1, APOA5, APOB, APOC1, APOE, ARFRP1, ARHGAP20, AS3MT, ATM, ATP2B1, ATXN2, B9D2, BAK1, BCAR1, BCAS3, BCKDHA, BET1L, BORCS7, BRAP, BROX, BTN1A1, BTN2A1, BTN2A2, BTN3A1, BTN3A2, BTN3A3, BUD13, C11orf65, CARMIL1, CAV1, CAV2, CCDC63, CDKN2A, CDKN2B, CEP68, CFAP161, CFDP1, CHMP4A, CHRNB4, CHST6, CIMAP1A, CNNM2, COL17A1, COL4A1, COL4A2, CTSH, CUL5, CUX2, CYP17A1, CYP46A1, CYSTM1, DTX1, EDNRA, EHBP1L1, ERP29, EXOSC5, EXPH5, FAM177B, FAM194C, FAM222A, FAM89B, FDX1, FES, FGD5, FGD6, FLT1, FOXN4, FURIN, GGCX, GMPR2, GPR37, GPX5, GPX6, GUCY1A1, GUCY1B1, H1-1, H1-2, H1-3, H1-4, H1-5, H1-6, H2AC1, H2AC11, H2AC13, H2AC6, H2AC7, H2BC1, H2BC11, H2BC12, H2BC13, H2BC15, H2BC4, H2BC5, H3C12, H3C4, H4C2, H4C3, H4C8, HAND2, HBEGF, HDAC9, HECTD4, HFE, HHIPL1, HHIPL2, HS1BP3, IGFBP7, IL6R, INA, IPO4, IRF9, ITPR3, KAT5, KCND3, KCNK7, KCTD10, LDLR, LEMD2, LIPA, LPA, LRRC31, LRRC34, LRRIQ4, MAN2A2, MAP3K11, MAPKAPK5, MAT2A, MDP1, MIA3, MLN, MMAB, MORF4L1, MVK, MYL2, MYNN, MYO1H, MYOG, NAA25, NAF1, NDUFA12, NEBL, NECTIN2, NEDD8, NEURL1, NKAPL, NOA1, NPAT, NR2C1, NT5C2, OAS1, OAS2, OAS3, OR2B2, OR2B6, OR2J2, PARP1, PCGF6, PCNX3, PDGFD, PFDN1, PGBD1, PHACTR1, PHETA1, PID1, PITX2, POGLUT3, POLR2B, POM121L2, POT1, PPFIA4, PPM1D, PRRX1, PRSS16, PSMD13, PSME2, PTPN11, RAB1A, RABGGTA, RASGRF1, REST, RIC8A, RNASEH2C, RNF181, RNF31, RPH3A, RPL6, RTEL1, SCAND3, SCGB1C1, SCGN, SH2B3, SH3PXD2A, SIPA1, SIRT3, SLC17A1, SLC17A2, SLC17A3, SLC17A4, SLC1A4, SLK, SMUG1, SPC24, STMN3, STN1, TAF1A, TBX5, TCF21, TERT, TGFB1, TGM1, TINF2, TM9SF1, TMEM116, TMEM150A, TMEM170A, TMEM91, TNFRSF6B, TOMM40, TRAFD1, TRIM27, TRIM38, TRPV4, TSSK4, TWIST1, UBE3B, VAMP5, VAMP8, VEZT, WBP1L, YBX3, ZFHX3, ZGPAT, ZKSCAN3, ZKSCAN4, ZKSCAN8, ZNF165, ZNF184, ZNF322, ZNF391, ZNRD2, ZPR1, ZSCAN12, ZSCAN16, ZSCAN23, ZSCAN31, ZSCAN9
Column: 41467_2025_63707_MOESM31_ESM.xlsx-Supplementary_Data_29-Unnamed_2

Genes (256): ABT1, ACACB, ACAD10, ACAT1, ACTRT3, ADAMTS7, ADORA1, AIDA, ALDH2, AP5B1, APOA5, APOB, APOC1, APOE, ARFRP1, ARHGAP20, AS3MT, ATM, ATP2B1, ATXN2, B9D2, BAK1, BCAR1, BCAS3, BCKDHA, BET1L, BORCS7, BRAP, BROX, BTN1A1, BTN2A1, BTN2A2, BTN3A1, BTN3A2, BTN3A3, BUD13, C11orf65, CARMIL1, CAV1, CAV2, CCDC63, CDKN2A, CDKN2B, CEP68, CFAP161, CFDP1, CHMP4A, CHRNB4, CHST6, CIMAP1A, CNNM2, COL17A1, COL4A1, COL4A2, CTSH, CUL5, CUX2, CYP17A1, CYP46A1, CYSTM1, DTX1, EDNRA, EHBP1L1, ERP29, EXOSC5, EXPH5, FAM177B, FAM194C, FAM222A, FAM89B, FDX1, FES, FGD5, FGD6, FLT1, FNDC3A, FOXN4, FURIN, GGCX, GMPR2, GPR37, GPX5, GPX6, GUCY1A1, GUCY1B1, H1-1, H1-2, H1-3, H1-4, H1-5, H1-6, H2AC1, H2AC11, H2AC13, H2AC6, H2AC7, H2BC1, H2BC11, H2BC12, H2BC13, H2BC15, H2BC4, H2BC5, H3C12, H3C4, H4C2, H4C3, H4C8, HAND2, HBEGF, HDAC9, HECTD4, HFE, HHIPL1, HHIPL2, HS1BP3, IGFBP7, IL6R, INA, IPO4, IRF9, ITPR3, KAT5, KCND3, KCNK7, KCTD10, LDLR, LEMD2, LIPA, LPA, LRRC31, LRRC34, LRRIQ4, MAN2A2, MAP3K11, MAPKAPK5, MAT2A, MDP1, MIA3, MLN, MMAB, MORF4L1, MVK, MYL2, MYNN, MYO1H, MYOG, NAA25, NAF1, NDUFA12, NEBL, NECTIN2, NEDD8, NEURL1, NKAPL, NOA1, NPAT, NR2C1, NT5C2, OAS1, OAS2, OAS3, OR2B2, OR2B6, OR2J2, PARP1, PCGF6, PCNX3, PDGFD, PFDN1, PGBD1, PHACTR1, PHETA1, PID1, PITX2, POGLUT3, POLR2B, POM121L2, POT1, PPFIA4, PPM1D, PRRX1, PRSS16, PSMD13, PSME2, PTPN11, RAB1A, RABGGTA, RASGRF1, REST, RIC8A, RNASEH2C, RNF181, RNF31, RPH3A, RPL6, RTEL1, SCAND3, SCGB1C1, SCGN, SH2B3, SH3PXD2A, SIPA1, SIRT3, SLC17A1, SLC17A2, SLC17A3, SLC17A4, SLC1A4, SLK, SMUG1, SPC24, STMN3, STN1, TAF1A, TBX5, TCF21, TERT, TGFB1, TGM1, TINF2, TM9SF1, TMEM116, TMEM150A, TMEM170A, TMEM91, TNFRSF6B, TOMM40, TRAFD1, TRIM27, TRIM38, TRPV4, TSSK4, TWIST1, UBE3B, VAMP5, VAMP8, VEZT, WBP1L, YBX3, ZFHX3, ZGPAT, ZKSCAN3, ZKSCAN4, ZKSCAN8, ZNF165, ZNF184, ZNF322, ZNF391, ZNRD2, ZPR1, ZSCAN12, ZSCAN16, ZSCAN23, ZSCAN31, ZSCAN9
Column: 41467_2025_63707_MOESM31_ESM.xlsx-Supplementary_Data_29-Unnamed_9

Genes (10): ACTRT3, COL17A1, LRRC31, LRRC34, LRRIQ4, MYNN, RTEL1, SH3PXD2A, SLK, STN1
Column: 41467_2025_63707_MOESM32_ESM.xlsx-Supplementary_Data_30-Unnamed_5; 41467_2025_63707_MOESM32_ESM.xlsx-Supplementary_Data_30-Unnamed_6

Genes (18): ACTRT3, ADAMTS7, BCAS3, COL17A1, CUX2, LAYN, LRRC31, LRRC34, LRRIQ4, MYL2, MYNN, PPFIA4, RPH3A, RTEL1, SH3PXD2A, SLK, STN1, ZFHX3
Column: 41467_2025_63707_MOESM33_ESM.xlsx-Supplementary_Data_31-Unnamed_1; 41467_2025_63707_MOESM33_ESM.xlsx-Supplementary_Data_31-Unnamed_2

Genes (182): ABCA1, ABO, ACAD10, ACAT1, ACTRT3, ADAMTS7, ADORA2A, AIDA, ALDH2, ANKRD6, APOA5, APOB, APOC1, ARHGAP20, AS3MT, ATM, ATP2B1, ATXN2, B3GNT8, B9D2, BCAR1, BCAS3, BCKDHA, BET1L, BORCS7, BRAP, C11orf65, CAV1, CAV2, CCDC63, CDKN1A, CDKN2A, CDKN2B, CEP68, CFDP1, CHMP4A, CHST6, CHTF8, CIMAP1A, CLIC5, CNNM2, CNTNAP1, COL17A1, COL4A1, COL4A2, CTSH, CUX2, CYP17A1, CYSTM1, DHX38, DMAC2, DTX1, EDNRA, ERICH4, ERP29, EXOSC5, FBP2, FDX1, FES, FGD5, FGD6, FLT1, FOXN4, FURIN, GFPT1, GGCX, GJA10, GMPR2, GPR37, GUCY1A1, GUCY1B1, HAND2, HBEGF, HECTD4, HP, HPR, IGFBP7, IL6R, INA, KAT5, KCND3, KCNK3, KCNK5, KCNN2, KCTD10, LDLR, LRRC31, LRRC34, LRRIQ4, MAP3K11, MAPKAPK5, MAT2A, MDP1, MIA3, MMAB, MORF4L1, MTHFD1L, MVK, MYH11, MYL2, MYNN, MYO1H, MYOG, NAA25, NAF1, NAGLU, NDUFA12, NEBL, NEDD8, NEURL1, NFU1, NGFR, NKX2-3, NLN, NOA1, NPAT, NR2C1, NT5C2, OAS2, OAS3, OIT3, PARP1, PCGF6, PCNX3, PFDN1, PHACTR1, PHETA1, PID1, PITX2, PMFBP1, POGLUT3, POT1, PPFIA4, PSRC1, RAB1A, RAB5C, RABGGTA, RBPMS, RELA, REST, RIC8A, RNASEH2C, RPEL1, RPH3A, RTEL1, SCGB1C1, SERPINH1, SGTB, SH2B3, SH3PXD2A, SIPA1, SKP2, SLK, SPATS2L, SPECC1L, STN1, TAF1A, TBX5, TCF21, TERT, TGFB1, TGM1, TIMM29, TINF2, TM9SF1, TMEM116, TMEM170A, TMEM91, TRAFD1, TSSK4, TWIST1, TXNL4B, UBE3B, UTP4, VCL, VEZT, WIPI1, YBX3, YIPF2, ZBTB46, ZFHX3, ZPR1
Column: 41467_2025_63707_MOESM34_ESM.xlsx-Supplementary_Data_32-Unnamed_1; 41467_2025_63707_MOESM34_ESM.xlsx-Supplementary_Data_32-Unnamed_2

Genes (196): AARS1, AARSD1, ACYP2, ADAMTS7, ALDH2, AMIGO3, AP4B1, APOA5, APOC1, ASAH1, ATP2A1, ATP8B4, ATXN2, B9D2, BANP, BBS7, BCL2L15, BET1L, BGLAP, BRAP, BUD13, CAMKV, CAV1, CAV2, CBX5, CCDC88C, CELF1, CEP70, CFDP1, CHST6, CIMAP1A, CIMAP1B, CLEC18A, COL17A1, CUL5, CUTC, DCAF4, DCLRE1B, DOK2, DPF3, DPT, DUS4L, DYNLRB1, ELOVL3, ESR2, ESYT3, EVPL, F5, FADS2, FAIM, FBF1, FGF8, FN1, FNTB, FRYL, FSBP, GATA2, GEN1, GGCX, GMEB2, GNAT1, GPC2, HBB, HELLS, HELZ2, HHEX, HIC1, HIPK1, HNF1A, HNRNPA1, HSPA4, IFT80, IP6K1, IREB2, IRF5, ITPKA, JMJD7, KBTBD6, KBTBD7, KDM6B, KPNA4, LAT, LIME1, LPL, LRP4, LTK, MAP1LC3A, MAPKBP1, MAT2A, MAX, MECOM, MIA3, MON1A, MPHOSPH9, MRPL38, MTHFD1, MTRFR, MYBPC3, NAA38, NCOA6, NECTIN2, NFATC2IP, NFE2, NIP7, NKX2-5, NOA1, NPAT, NPM2, NPM3, OCIAD1, OLFML3, OR51V1, PCM1, PIK3CB, PITPNM2, PLA2G4B, PLCE1, PLEK, PMF1, POLI, PPP1CB, PPP4R3A, PROCR, PTGES3L, PVRIG, RAD54B, RAPSN, RIC8A, RNF123, RPA1, RPEL1, SAMD7, SAMHD1, SBF2, SCGB1C1, SCO2, SEC62, SERPINF1, SH2B3, SH3PXD2A, SLC22A3, SLC25A44, SLC2A4RG, SLC2A6, SLC38A3, SLC6A18, SMC4, SMC6, SMG6, SMIM43, SMYD4, SPDYA, SPOCD1, ST3GAL2, STAG3, STN1, SURF6, SWAP70, TAF1A, TBC1D12, TERF2, TERT, TGFB1, TGS1, THADA, TMED6, TMEM170A, TMEM68, TMEM88, TMEM91, TOMM40, TP53INP2, TRAIP, TRIM65, TRMT61B, TRPC3, TYMP, UBAP2, UBE2D2, UBE2R2, VAMP5, VAT1, VPS4A, XPO7, ZAR1, ZBTB38, ZBTB46, ZCCHC8, ZFHX3, ZFP36L2, ZFYVE1, ZNF236, ZNF462, ZNF729, ZNF98, ZPR1
Column: 41467_2025_63707_MOESM38_ESM.xlsx-Figure_4-Unnamed_2

Paper: PMC12485159 (part 4 of 4)
